Paper: PMC11046818
Gene lists read by software from the paper's tables and supplementary files (Rummagene). Names were converted to human gene symbols, whatever the organism studied; row order is not kept.

Column: 12985_2024_2363_MOESM3_ESM.xlsx-Table_3-GeneSymbol
Genes (57): H4C12, H3C3, H2BC21, H4C1, H1-3, H1-4, H3C14, H4C4, H3C1, H2AC18, H4C13, H3C7, H2AC12, H2BC13, H4C5, H2AC11, H4C8, H2BC15, H2BC18, H2BC3, H2AC15, H2AC13, H1-2, H4C6, H3C4, H3C11, H4C3, H2AC6, H4C7, H2AC16, H4C2, H3C10, H2AC19, H3C2, H2BC5, H4C9, H2AC4, H2BC1, H4C15, H1-5, H3-7, H2AC21, H2BC11, H2BC17, H2BC9, H2AC14, H2BC12, H2AC7, H2AC1, H3C15, H2AC20, H4C14, H2AC8, H3C12, H2BC14, H4C11, H1-1

Column: 12985_2024_2363_MOESM3_ESM.xlsx-Table_3-gene_name
Genes (58): H3C14, H4C11, H1-4, H4C5, H2BC13, H1-5, H2BC11, H2AC18, H2AC4, H3C7, H2AC15, H3C4, H2BC3, H4C7, H2AC20, H2BC21, H2AC11, H4C2, H2BC12, H3C12, H2AC7, H2AC12, H2BC4, H2AC8, H2BC18, H2AC19, H2AC6, H4C14, H1-3, H2AC21, H3C11, H4C4, H2AC16, H3C3, H2BC17, H2BC15, H2AC14, H2BC8, H3C15, H2BC9, H2BC7, H3C2, H2BC14, H1-2, H4C9, H2BC6, H2AC13, H4C1, H4C15, H2BC5, H1-1, H4C6, H4C8, H4C13, H4C12, H4C3, H3C1, H3C10
